Paper: PMC4399232
Source: Rummagene, which extracts columns of genes from supplementary tables. Genes are given as human symbols even where the study used another organism, and not in the table's order.

Column: v1.xml-Table_1-Protein_Name
Genes (5): SLC19A1, MTR, PCCB, MCEE, MAT1A
